Paper: PMC5421763
Source: Rummagene, which extracts columns of genes from supplementary tables. Genes are given as human symbols even where the study used another organism, and not in the table's order.

Column: pone.0176523.s002.docx-0-Gene
Caption: to analyse gene expression changes in a panel of anabolic, catabolic and hypertrophic genes (**S1 Table**)  Primer and probe sequences of the TaqMan assays used for quantitative real time PCR.RUNX2 bn, bone specific RUNX2 transcript.(DOCX)  Click here for additional data file
Genes (18): ACAN, ADAMTS4, ADAMTS5, BGLAP, BMPR1A, BMPR1B, BMPR2, COL10A1, COL1A1, COL2A1, GAPDH, HPRT1, IHH, MMP1, MMP13, RUNX2, SOX9, TIMP1
